Source: Rummagene, which extracts columns of genes from supplementary tables. Genes are given as human symbols even where the study used another organism, and not in the table's order.

Genes (6): DAZL DDX4 GAPDH NANOG PRDM1 PRDM14
Column: pone.0200515.s003.docx-0-Gene
Caption: Expression of various genes was measured by PCR using the primer sets shown in **S1 Table**  Primer sets used for RT-PCR.(DOCX)  Click here for additional data file

Paper: PMC6150485
